Paper: PMC12400138
Source: Rummagene, which extracts columns of genes from supplementary tables. Genes are given as human symbols even where the study used another organism, and not in the table's order.

Column: mco-23-05-02890.nxml-Table_V-Gene_symbol
Genes (7): EIF5A2, SPTAN1, EIF5AL1, HMGB1, HNRNPH3, EIF5A, EIF3B
